Paper: PMC12360442
Source: Rummagene, which extracts columns of genes from supplementary tables. Genes are given as human symbols even where the study used another organism, and not in the table's order.

Column: NIHMS2092686-supplement-2.xlsx-Table_S1-Table_S1_ORC2-dependent_gene_expression_from_RNA-seq
Genes (166): GPNMB, PLEKHA1, CTNNBIP1, PDE3B, SLC16A8, ZNRF2, KCNH3, SYT1, OVOL1, UCHL5, EXOC2, ZUP1, FAT1, GRTP1, STIM2, FBN1, GNPTAB, ADGRA3, API5, NEMP2, SCML1, PIK3C3, ZNF831, C11orf42, SLC68A1, MLLT3, STON2, GNAI1, LCA5L, ASXL2, CHRNB2, TANK, TPH1, MIPOL1, CMA1, SH3RF1, FSCN1, RARRES2, ERVMER34-1, TRIM6, LRIG3, HOXC13, ERC1, NEK5, EPN2, XYLT1, WRNIP1, UNC13A, KLHL24, TGFBR3, OR51I2, NRARP, GSR, CKMT1A, NYAP1, GALNT10, LUZP1, FRRS1, RIOK1, GZMB, FAM135A, POLR3G, CFL2, MAGEE1, KIF27, TEX19, C6orf62, SLC7A2, KITLG, CYB5B, AMOTL1, RAB3D, NR4A2, VSNL1, EGR1, LONRF2, HOXD4, NT5E, TBC1D16, RADX, CCDC188, GASK1B, GRHL2, MBNL1, ZNF214, SPEN, KLF3, HSPH1, FMNL2, KICS2, SWT1, ZAR1, IL1RAP, ALMS1, FNIP2, TMEM38B, ZNF804A, VTI1A, PDP1, BMP6, PARD6B, ACOXL, SPOCK3, SPRY4, NBEA, ARL14EPL, ZNF608, PLS1, LVRN, RNF141, AGBL3, YAP1, TSC22D1, EGR3, NLRP4, FAM180A, AP3S1, ATG12, DUSP19, TCF7L2, TMPO, CRPPA, RAB11FIP4, SSX2IP, MTAP, USP6NL, PON3, MPZL3, WLS, RPS6KA3, SNX30, SKP2, KSR2, DDX60L, ST6GAL1, CDIN1, SACK1B, CKMT1B, KIRREL2, FAM117B, NFIA, PRKD3, BDNF, HAUS6, SLC39A10, SH3BGRL2, CHD7, LYPD5, ACKR5, PLA2G4A, BCL6B, ENAH, SESTD1, GCLC, IL20RA, GREB1L, MAT1A, METTL15, PEAK1, ANGPT2, MARCHF1, KLHL8, IPO7, FZD3, EIF4EBP2, TNKS2

Column: NIHMS2092686-supplement-2.xlsx-Table_S1-Unnamed_1
Genes (627): DTX3L, COL13A1, TRANK1, NPC2, C22orf23, KIF3C, COTL1, RAB20, TXNRD2, RAB27B, EDN2, CDK15, MEOX1, BCL2L12, AK1, KCNS3, MBNL2, SLC5A11, CPXM1, LBH, TGFBI, SCN1B, OLFML2A, HCN2, LMO7, PCP4, MB21D2, ROMO1, DMPK, ENPP2, SYNE3, PRR19, TPST1, TM4SF1, GNGT2, GJB5, LRRC2, TMEM151A, EMP3, BMP1, WNT6, S1PR4, AOAH, WTIP, PDGFB, NWD1, IDUA, APOLD1, KRT18, PAGE4, RFLNB, TINAGL1, FAT2, ASB9, HSPG2, ACAP1, MGP, PRSS3, SLC22A17, ZNF358, ACBD4, FLVCR2, ARHGAP22, TMEM163, CACNG7, ESPN, JUND, LIAT1, COL5A3, ARL4D, FRMPD3, AKR1B10, NAALADL2, SOAT2, FAM131C, KLK5, ABHD12, MMP24, HOXB8, NRN1L, PMF1, FRMD3, SMPDL3B, FXYD6, LOXL1, BLVRB, POPDC3, LAPTM5, CCDC33, KRT83, SYT8, C1QTNF6, KRT15, ZNF763, GBX1, C1R, MGLL, ATRNL1, HFE, IGFL1, MEGF11, FPR1, NTN4, RASGRP3, KRT6A, MYL6, ARHGAP9, MCRIP2, MOK, KHDC1L, NTN3, GPR17, C11orf91, CGB5, ATP8B3, ETHE1, DOK7, TXK, ESR1, GRAMD1B, LRIG1, TMEM222, C8orf58, PROX2, MAB21L4, RARB, PADI1, CHI3L2, PTPRJ, APBA1, LOXL4, CLIC3, BTBD16, PSG1, CDKN2B, ADAMTS2, ISM1, CFAP410, HOXC4, B3GALT5, LRRC56, TEX264, ALPG, CHD5, ABTB3, S100A4, NF2, DMKN, CRIP2, UBTD1, PPME1, ETS1, EFNB1, GRIN1, SERINC2, TNIP1, CFAP65, PADI3, KRT5, MSRA, KCNAB1, CCL24, MAP2, NHS, GPM6A, F3, SERPINB7, GPR55, CALB2, CYP2J2, TMEM45A, BIN2, SMAD6, ARL2, DHRS4L2, CABP1, PRSS23, COL7A1, ANG, SH3TC2, NCMAP, PPP1R1A, SCARA3, SKAP1, JAKMIP3, LTF, MMP19, COL4A2, DUOXA1, CERS4, SLC27A2, RAMP1, PDLIM4, GPR137, ST3GAL3, ROM1, GPER1, PRSS12, CEACAM1, TIPE3, GIPR, C1orf226, ECM1, CATSPER1, IL32, TYMP, FBN2, STARD13, IFIT1, GRIK4, KLK6, CXCR4, FSTL3, KRT13, ASCL5, IER5L, ELAPOR1, STRA6, KAT2B, LDLRAD2, S100A2, NPIPB15, ZNF428, SEMA3B, PSG4, KRT75, ARMH1, RASSF7, TNS3, UCN2, ALDH3B1, FN3K, PDLIM2, SYTL1, AXL, LSMEM2, PLD4, TIMP1, PARP12, LIMA1, HRCT1, NAA38, PSG5, KLHDC7A, PRAF2, MT1G, FAM78B, NRTN, GLT8D2, ISG20, STING1, AOC1, SLCO1B3, PROM1, ATP8B4, ZDHHC22, GOLT1A, KCNMB4, PDLIM1, ZBTB7C, GSTZ1, MRC2, TGM5, EBI3, FSTL1, PRKAA2, CD74, TGFB1I1, RNASE1, COX14, MINDY1, BABAM2, PTPN22, TP53I13, TRABD2A, TMEM270, TIMP2, KRT34, ZNF771, SLC9A9, PHYHIP, CCN3, DRAXIN, MLPH, RRAD, KAZALD1, VIM, LCTL, CUEDC1, LGI3, SERPINE1, CCDC90B, LTC4S, PDE1C, MUC13, PLPPR3, C8G, SECTM1, AP3B2, MT1B, FPR2, SEC14L1, ZNF850, FBXO2, S100A3, EPS8L2, KLHL30, GPX4, PDZD2, MATN2, SNX33, TRIP6, ACVRL1, FAT4, CHAT, ZNF385A, CDHR3, XDH, TMEM59L, NPM2, MEP1A, DHRS12, ST8SIA6, NPDC1, JUN, ODAD3, HOMER3, SLC38A5, BTD, BARX2, ADAMTSL4, LIPC, KRT38, FYN, SMPD1, MALT1, CTSE, ROPN1B, SYNE4, LAMB2, ZNF221, SPARC, SLC2A8, WNT7A, GGT5, MRPL54, PTGER2, TRHDE, CGB8, CERCAM, CACNA1I, MAGEB17, REN, SH3BGRL3, APOBR, OAS1, ECHDC2, LOC728392, IFITM2, SHC3, ITGAM, KRT32, CYP11A1, SPATA20, CITED2, SNAI2, PLAC8, TMEM120A, VKORC1, APOL2, PBX4, PTPRR, HEG1, MYOM3, C11orf86, EVX1, FST, ATP6V0E1, MBNL3, SLC4A4, DYSF, CPLX2, MMP17, PDE11A, SLC25A18, ITGB1BP1, ITGB4, STEAP4, GPSM1, CLGN, SYNC, ANKRD13A, ALS2CL, MSRB2, MYL9, TGFBR3L, SUSD2, CHST1, NKX3-2, ACTN2, CCDC9B, ADRB2, MT1F, MAMDC2, TMEM91, DNAH5, TMEM171, KRT16, IGSF5, TENM3, CPA4, CHRNB1, ALCAM, ABCC3, CLU, TCEA2, PCP2, INHBB, ACAP3, LAMB3, TRPM8, FGF18, TMEM139, TRIML2, IFI30, GADD45B, TRPV4, PALM3, HMCN1, APLP1, CALHM5, PLK2, LRMDA, KRT19, HECW1, PHLDA3, TMEM40, LYPD1, MISP, PTGES, EVA1B, A4GALT, MDK, FXYD5, MAPK11, NR1H2, MILR1, SAA1, VXN, IL20RB, GRIK2, NPIPB6, SAMD11, DNALI1, IGFBP6, KRT6B, ITGAX, KIF26B, GLIS3, DRD1, TTLL6, GPR39, SYNGR3, NNMT, HAPLN3, AK5, SLCO1A2, RUNX2, RORC, MIA, KRT8, UPF3B, NR3C1, PMEPA1, GRPR, SMARCD3, EDN1, NOS1AP, RUNX1, ANXA8, CLTB, CD151, FSD1, ITGBL1, SLC16A4, SH3BP4, ID3, REC8, CPTP, IL17RD, KREMEN2, SLC38A8, S100A5, FOLR3, IL15, EBF4, SH2D6, LCK, CGB7, SOCS1, NOS2, CRIP1, TBC1D2, ME3, PIP5KL1, GADD45G, PSG9, COL4A1, ISG15, CAVIN3, TLL2, MAPK12, RIPOR3, NDUFS8, NMNAT2, EPHA4, PHPT1, ANK1, PARVA, PKD1L2, NT5DC4, PCBP4, KRT14, TCN1, DENND2A, RBPMS, SCNN1B, MICALL1, CYP26A1, PLEKHA2, SPTBN5, P2RX6, ST6GALNAC5, KRT85, ACE, DGKB, HOXB7, CDA, DYNLRB1, IGFL2, HKDC1, SULT1A1, TAGLN, PDGFRL, CCDC187, ITGB8, LCN2, TNFRSF18, PSORS1C1, LAMA4, ROBO4, RCAN2, NPAS1, WFDC3, NUAK1, LOC105373989, CYP4F3, PLEKHS1, TF, TSPAN4, MELTF, SLC75A1, GPX1, DUSP10, RHOXF1, LIMS2, NFATC2, RRBP1, VSIR, OPTN, NUDT14, KLHDC8B, EGF, BCAT2, CENPM, ABCA4, MYL5, NUAK2, TENT5B, C12orf57, MSLN, CREB3L1, RASSF4, ULBP2, CD59, FSTL4, ATOX1, SLC49A3, TNFRSF9, HM13, ADISSP, HTRA3, EEF1A2, SERPINA1, NEDD9, KCNB1, ZNF648, SDSL, FIBCD1, TMEM63C, HOXB6, ARL4C, FOLR1, PRSS33, AXIN2, TP53I3, CRIM1, CES3, SYT13, ZGLP1, ISLR, GDPD5, CTSD, CIBAR2, CYP46A1, PRKCG, IAH1, CYBA, SLC2A1, LYG2, UNC13D, ANXA9, SEMA7A, RHOD, TSPAN1, ARHGDIB, PRICKLE1

Column: NIHMS2092686-supplement-4.xlsx-Table_S3-Unnamed_1
Genes (9): DOT1L, CBX3, EZH2, PRC1, RB1, SIRT2, LMNA, CBX5, LRWD1
